Source: Rummagene, which extracts columns of genes from supplementary tables. Genes are given as human symbols even where the study used another organism, and not in the table's order.

Genes (952): SF3B5, DHX33, NARS1, GTF2A2, HYPK, THOC2, TIMM13, NFS1, EIF2B4, MDN1, POLR2H, DDB1, RPL36, CEP192, PABPC1, SNF8, H2BC11, PHF5A, COPS4, SMARCE1, NOL10, VIRMA, SRSF11, TTC1, RNGTT, ZPR1, PSMD7, NSL1, POLR3H, HMGCR, HAUS4, LSM3, GMPS, TUT1, ZBTB35, NEDD1, RPL18A, CCT4, TAF1, VPS28, PSMD6, SS18L2, POLR2I, PMPCA, PAF1, DCTN6, RRP12, RPL30, DAD1, PAK1IP1, GUK1, SNRPD2, TRMT112, H2BC15, DDX59, AURKB, DDX47, DTL, RPS19, EXOSC3, TIMM23, CDK9, DDX55, CLNS1A, DYNLRB1, PSMC4, BUD23, GNL2, TOMM22, CDC45, RINT1, PSMA3, PAXBP1, PRPF31, PPAN, WEE1, LSM5, BUB1B, CIAO1, RCC1, SNU13, H2AC16, POLE, COPS5, RBBP8, RPL27, NSA2, RRP15, RNPS1, DHX15, GGTLC2, DDX24, SBDS, DDOST, GARS1, NPAT, GTPBP4, SARS1, WARS1, SUPT16H, SDE2, PRELID1, POLR3A, DDX49, EIF3F, NUP88, NUP93, POLR2D, SNAPC4, DHX8, EIF1AD, RPL7A, ALG2, PDPK1, ANAPC1, ALYREF, SF3A1, ZNHIT2, SAP18, PUF60, IMP3, SEH1L, NCBP2, MTBP, SRP72, POLA2, PCNA, PDRG1, POLR2F, PFDN6, IARS1, ILF2, GPS1, H2AC17, DKC1, PRPF38A, HARS1, RPL13, INTS5, RPF1, ERCC3, SSU72, CTCF, NACA, ROMO1, PRPF4, SLC7A6OS, NOL6, PCBP1, NUP214, SNRNP27, ECT2, COPS6, RPS25, UFD1, YJU2, TUBGCP3, DCTN5, SF3A3, PSMD4, SBNO1, RPS3, ICE1, GPKOW, RPL7, POLR1C, ZMAT5, WDR33, HNRNPH1, CSTF1, RPS29, ISG20L2, PDCD11, URB1, SNRPD1, YBX1, SPCS3, NUP205, EXOSC4, MAK16, NLE1, SAP30BP, WDR43, PSMB5, MED30, TPR, CHAF1B, WDR3, RPL38, RPL8, PPP1R15B, RCL1, NOB1, PSMC2, TAF1C, GBF1, YAE1, DNAJC8, RAN, MEPCE, HSPA5, RBBP6, PRC1, SNRPF, UBA1, RPL10A, EIF1AX, PPP4C, TRAPPC1, KANSL2, ANAPC5, SMC2, FAM32A, BUD31, ZBTB11, CAPZB, SLC35B1, NKAP, SRRT, BMS1, EIF3B, SETD1A, RPA3, COPG1, RPS16, CDCA8, TRAPPC8, COPA, TANGO6, MAT2A, H2BC6, GAPDH, ATP5F1A, ALG11, FCF1, RPL5, IPO13, TPX2, RPLP0, CLP1, STX5, VCP, CYCS, FNTA, SNAPC2, NELFB, EIF2B2, PPWD1, RPS23, MED4, PES1, LSG1, EIF4A1, NUP160, CDC27, HMGCS1, ELOC, LAS1L, SNRNP35, MRPL34, PCID2, RPS5, NXF1, TOPBP1, RPS4X, SF3B6, EIF2S1, CMPK1, EXOSC6, SOD1, POLD3, UTP18, MED20, RPL18, SDAD1, SSRP1, RBM22, ANAPC2, ESS2, URB2, CDC16, NCBP1, DDX20, DHX37, URI1, POLR3C, LARS1, MASTL, NUP133, EIF2B3, CARS1, CDC123, TAF12, DBR1, RPS13, RPL35, ANKLE2, FOXD4, SNRNP25, GTF2F2, DDX54, DHDDS, SEC61A1, UPF1, COPZ1, CENATAC, WBP11, DIMT1, PSMD14, RSL1D1, RNPC3, RPS9, SF3B4, VARS1, UPF2, ESPL1, IPO11, RAD21, PRELID3B, TRAPPC3, RBX1, PSMB1, XPO1, GPN1, PSMD12, USP36, CENPK, UBTF, COPS3, INTS9, MCM7, SPC25, FAU, YARS2, TFIP11, BUB3, PABPN1, RBMX, HAUS3, RPLP2, UTP4, CKAP5, SRP54, SMNDC1, KANSL1, ABCF1, ZNF492, TPT1, PSMD13, PSMA1, AFG3L2, CCT3, ARGLU1, SF3B3, TONSL, RPS15A, UBA2, MPHOSPH10, RBM8A, RBBP4, RBM17, PREB, ARMC7, SACM1L, MRPS5, EIF4A3, XRCC5, NELFA, TUBB, TUBGCP2, MED22, MMS22L, DDX23, KRR1, UBL5, PRIM1, LONP1, RPS18, NOP56, SNRPA1, CHCHD4, WDR46, CACTIN, PSMC6, FTSJ3, UBE2L3, RABGGTB, ECD, PSMA6, CDC6, UTP6, WDR74, ATP5F1B, NRF1, PCF11, LYRM4, RHOQ, BRIX1, MRPL45, EIF4E, SFPQ, RPL32, PCYT1A, RBM39, CCT7, HAUS7, NEDD8, ANAPC4, PSMD8, RPS12, COPE, ACTL6A, CLTC, PPP1R11, DR1, UBE2I, RAD51, CENPN, ILF3, ORC1, NMD3, RRM1, POLR2B, TUBGCP4, CNOT3, POLD1, RIOK2, RPLP1, PRPF6, COPS2, KANSL3, H2BC9, SAE1, HNRNPL, PRPF38B, MCM3, UBE2C, MRPS21, EIF3I, MCM6, POLR3K, METTL16, SMC1A, PHB2, PLK4, RANGAP1, RPL27A, DAP3, POLR1F, CPSF4, MYC, TBCB, SLC39A7, DCTN4, GNL3L, ELOB, MIS18BP1, MED11, RBM25, MED12, CENPH, CENPW, WDR5, PELP1, RPS21, DTYMK, LRR1, EIF1, CDT1, EIF3G, ACTR2, RPS8, RUVBL1, RPS27A, MCM4, MED18, SNRNP200, PNO1, SUPT5H, POLE2, IGBP1, CCNK, DDX51, FBXO5, PPP1R12A, VMP1, HSPE1, CDC40, CENPC, POP1, HINFP, TSG101, FSAF1, SART1, TCP1, CRCP, INTS2, NCAPH, SNUPN, GINS3, EP400, ISY1, USP5, DHX16, CDC23, CPSF2, TIMELESS, CDC73, RPS20, DYNC1I2, PAM16, ATR, COG3, HSPD1, GTF2E2, FBL, CEBPZ, TOMM40, RPS24, SYS1, OSGEP, ZC3H8, GRPEL1, PHAX, RTF1, CDC37, SYF2, RPL23, PFDN2, CENPM, CTR9, HNRNPU, EBNA1BP2, TSR1, TIMM44, KAT8, H2AC15, POLD2, INCENP, RTF2, PSMB2, RPL3, PSMB6, AKIRIN2, ANAPC11, CRNKL1, ALG1, PRPF40A, PRMT5, BYSL, CDCA5, MED6, ATP5F1D, RPS11, SCAP, IPO7, POLR2G, TRRAP, FARSB, ATP6V0B, KIN, RFC2, EIF3A, UTP15, MFAP1, POLR1B, DYNC1H1, THOC5, SNRPB2, POLR1A, MED17, HUWE1, NOP14, PTPN23, ATP6V0D1, HAUS5, AQR, DARS1, SEM1, RPS6, BANP, NAA50, CDC26, WDR55, GGPS1, LSM2, NDC80, YARS1, TTC27, RFC5, LUC7L3, SRSF2, MZT1, CTNNBL1, KIF11, FIP1L1, UBE2N, NAT10, SPDL1, CDK7, UBE2M, PPIL2, SRSF3, PSMA4, NUTF2, RPL4, UBA52, RRS1, SRCAP, RABGGTA, PSMD2, WDHD1, CHD4, PSMB4, NOC4L, U2SURP, SMC4, WDR18, ABCE1, NUBP1, ATP6V1A, GINS4, GINS2, YRDC, TUBG1, TBCC, POLR3F, NOP58, DDX21, ATP5MF, EIF3D, BCAS2, QARS1, SGO1, IMP4, SRP9, NCAPD2, PPP1R10, MARS1, USP8, ZNF830, CCT2, RPL19, CCNH, SRP19, NUP98, AURKA, LSM7, RBM42, SNRPB, U2AF2, BORA, GTF2H3, BRF1, DDX27, XRCC6, CTDP1, AHCTF1, EIF5A, PSMC5, RFC3, CCT6A, HCFC1, NUP155, CSTF3, ZNHIT6, CDC5L, BANF1, SMARCB1, AIRIM, HNRNPK, CDK1, DNAJC17, H2AC20, RMP64, EXOSC9, NSF, PMPCB, GTF2H1, RPN1, DDX41, DPAGT1, NCAPG, UTP20, CFAP298, EIF5, NUP107, PDCD2, MED14, THOC3, RPF2, ABCB7, ARCN1, CIAO3, GEMIN5, DPH3, TUBGCP5, AAMP, PWP2, MIS12, YKT6, BIRC5, CLSPN, CSE1L, AARS1, PLK1, TUBA1B, SRBD1, DDX18, ATP2A2, MED27, PSMA2, HEATR1, RNF113A, SF1, ABT1, RPS15, CWC22, PRPF19, CHERP, MED28, GSPT1, GPN2, EPRS1, RPS7, HDAC3, IK, GNL3, RBM14, LSM4, DNAJC9, TRIAP1, HAUS1, CIAO2B, HNRNPC, SNW1, ATP6V1B2, TXNL4A, CHAF1A, RPL14, SUPT6H, SNAPC1, ACTR10, SLU7, RACGAP1, PSMC1, TARDBP, VPS25, CDC7, HSPA9, NUCLEOLIN, INTS8, DDX10, CHEK1, RPL26, PNPT1, ERCC2, SYMPK, CCNA2, MTOR, XAB2, BOP1, RPAP1, NIP7, PSMB7, RPAIN, RIOK1, TBCD, NRBP1, NOP2, NUDT21, DNM2, PHB1, TUBGCP6, CPSF1, KCMF1, EEF2, OGT, SRSF7, ZNF207, CCT5, POP5, WDR82, TRNT1, THOC7, PSMD3, KIF18A, CIAPIN1, INO80, POLR2L, ATP6V0C, TSLIG1, TICRR, SASS6, EWSR1, LSM8, TNPO3, ERH, NVL, PCBP2, EIF2B5, TRAPPC11, LTO1, MAD2L1, PSMB3, TINF2, SF3B1, TOP2A, MCM2, THAP1, TSR2, TARS1, CHMP2A, SRSF1, PDCD7, RFC4, MCM3AP, INTS1, KIF4A, USPL1, SNAPC5, NOL9, PLRG1, PSMG4, UTP25, WDR75, MED31, SENP6, EIF2S2, H2BC4, PMF1, EIF6, TOP3A, CCT8, POLR3E, TAF6, POLR2E, COPB2, NIFK, NRDE2, GTF2B, NOP16, GINS1, ANAPC10, DONSON, ARL2, SEC61G, RPA1, EFTUD2, KARS1, PRPF3, NAA15, BRF2, PPP1R8, ARIH1, NUF2, PSMD11, INTS7, RBBP5, EIF2S3, TBL3, NDUFB3, TTK, RPS14, PSMA7, POLR2C, ELL, INTS3, POP4, SMC3, CSNK1A1, SPOUT1, RAE1, PRPF8, CPSF3, EXOSC8, COPB1, RPL24, BTF3, PNN, COPS8, U2AF1, MTREX, UBR4, POLR3B, SNRNP70, SRRM1, INTS11, HYOU1, PSMA5, EIF3E, SKA2, NUP85, CDC20, ATP6V1G1, DUT, PSMD1, SON, WDR77, RPL37, HJURP, RACK1, SART3, SEC13, PAFAH1B1, SKP1, PSMC3, NPLOC4, DCTN2, MCM5, HAUS6, ETF1, STX18, RPL31, CCDC174, ZMAT2, SPC24, DMAP1, GABPA, PPP2CA, RPL37A, RNMT, DDX56, RPA2, GTF2E1, KPNB1, USP39, RRM2, MAD2L2, RPL17, ISCU, RUVBL2, SMU1, RPL12, ORC6, RAD17, CHMP6, DHX9, KIF23, NAA10, SCFD1, EIF2B1, RPL11, TXNL4B, SF3B2, NUS1, TGS1, SIN3A, UBAP1, WDR12, SF3A2, PRMT1
Column: 12885_2025_15357_MOESM1_ESM.xlsx-Supplementary_table1-Supplementary_table_1_CRISPR-Cas9_screening_results

Genes (130): KMT2D, KATNB1, GPX4, RPL28, YPEL5, FOXA1, DHPS, NCAPH2, BPTF, EXOC3, CDK2, KDM2A, MCL1, UROD, TLK2, HMGA1, TMEM183A, MED24, FNTB, ZRSR2, TAF1B, NOP9, SUZ12, IRS2, TOP1, SMC6, PRPF39, CCND1, TAF2, MDM4, EP300, CSNK2B, VPS18, COX7B, DCLRE1B, SRSF10, NOL11, SKIC8, TFB2M, NOL7, MRGBP, BCLAF1, ELP6, RRP1, HSPA8, WAPL, CDAN1, MRPL35, ELP1, RPL22, TYMS, TAF7, SLBP, SMG6, HIRA, NAE1, EIF3M, MED8, PIP5K1A, EIF3H, VPS54, TPI1, DNM1L, NCAPD3, UBAP2L, METAP2, BARD1, TBX3, COASY, RICTOR, NOC2L, NUDC, AK6, HOXB13, RPL36AL, HSD17B12, SGF29, DDX42, DHX36, SDHC, EIF4G1, MFN2, STAG2, YY1, DNAJA3, USP7, SPDYE1, RPL22L1, NIPBL, GRWD1, RPL10, UBE2H, TFRC, NOL8, KRTAP4-2, PDAP1, NUP153, PPP2R1A, MAD2L1BP, MLST8, TAF10, RAB10, ARID2, CUL3, AR, ARF4, EEF1B2, H2AC12, HNF1B, VDAC1, DENR, CCAR1, MDM2, H2AC6, CDK4, MSTO1, WDR26, HTATSF1, EXOSC1, ADSL, YWHAE, EEF2KMT, IARS2, NOL12, RBMXL1, UBE2D3, PFN1, GRHL2, BRD4, FKBP4
Column: 12885_2025_15357_MOESM1_ESM.xlsx-Supplementary_table1-Unnamed_1

Genes (157): NDUFS5, RPP21, EXOSC2, MRPS11, SCD, POLR1H, MRPL57, RPTOR, ATP6V1F, GRB2, NUP43, TBCA, SNAP23, TAF8, TOE1, PELO, DDX46, PKMYT1, THOC1, UTP23, TTI2, MARS2, SMG5, ICE2, RRP9, PGD, EGFR, ALDOA, ATP1A1, CDK12, HAUS2, PPIL1, MRPS12, CRKL, CENPL, BCL2L1, UQCRFS1, TRMT5, STAMBP, RPP14, MAX, TMEM258, ACO2, RNF20, USP37, WNK1, SRPRA, AFG2B, HSCB, RBMX2, ACIN1, NOP10, LTV1, FDPS, PRKRA, NCAPG2, GTF3C1, NFYB, TSEN54, TIMM10, OIP5, CTPS1, SUPV3L1, COQ4, MED29, TFAM, ATP6V1H, MRPL49, UXT, MCRS1, PSMG3, CCNB1, YJU2B, CENPA, RPP38, NDUFAB1, GMPPB, PFDN5, ACTB, GOSR2, PRPF18, MRPL4, PI4KA, YEATS4, DSN1, SLC2A1, KNL1, MRTO4, MED7, SNAPC3, SFSWAP, NUFIP1, RPAP2, ESF1, CPSF6, FARSA, NAPA, GEMIN6, SKA3, NDUFB10, ATP5PB, ATP6AP1, SMC5, NDUFB4, LSM6, TIPIN, GEMIN4, UMPS, TP53RK, CDC42, CENPE, CNOT1, LAMTOR3, HAUS8, ATP6V1E1, AATF, SLC25A3, CINP, NAPG, NDUFB9, DBF4, EEF1G, MAGOH, POLA1, EFL1, NFYC, POMP, DDX5, ARPC3, GPN3, DHX38, CCNL1, COX17, CHMP3, GTF3A, CHMP4B, XRN2, RRP7A, MED21, BUB1, ACTR1A, SARS2, BDP1, FAM133B, ELAC2, EXOSC7, TRAPPC4, SKA1, TXN, WDR1, DCTN3, ATP6V1C1, ATP6V1D, RPAP3, CAD, PPP1CB, SRP68
Column: 12885_2025_15357_MOESM1_ESM.xlsx-Supplementary_table1-Unnamed_2

Genes (126): TOP2A, AURKA, RPL36, H2AC17, SNRNP70, WDR74, PFDN6, POLR1C, HJURP, RPL17, GNL2, EIF3B, NOP16, SS18L2, DTL, EXOSC4, RRP12, PSMA6, PSMA1, CDC45, SPOUT1, VARS1, SPC25, H2BC6, KIF11, RRS1, ZNHIT2, ROMO1, POLE2, RACGAP1, EEF2, TUT1, CDCA5, ATP6V1G1, SEC61G, TTK, CENATAC, DTYMK, SNRPA1, PSMA2, KIF4A, ATP5F1D, TIMM13, RPL12, RABGGTB, CDT1, H2BC4, NUF2, HSPE1, RPS15A, ORC6, DYNLRB1, H2AC20, POLR2H, CCNA2, RPAIN, TONSL, RPL26, CENPM, H2BC11, PRELID1, PPAN, AURKB, SNRPF, ECT2, FOXD4, POLR2I, SGO1, RPS15, UBE2C, NLE1, RPL37, LSM7, ATP6V0C, ESPL1, H2BC15, HSPD1, RUVBL1, NCAPH, BIRC5, CLSPN, CDCA8, RPS29, RPF2, CDK1, GNL3, OGT, CENPN, RPL7A, ATP5MF, BOP1, EIF4A1, NAA10, MYC, YRDC, U2AF1, RPL38, PSMG4, RPL37A, CDC6, RANGAP1, HYPK, PABPN1, SPC24, ARGLU1, BYSL, RCC1, RRM2, BUB1B, PRC1, PAM16, RAD51, EIF2B4, CDC20, RPL18A, RPL30, SNAPC4, NCAPG, MAD2L2, TPX2, NSF, TRNT1, POLD2, CFAP298, PLK1, SEM1
Column: 12885_2025_15357_MOESM1_ESM.xlsx-Supplementary_table2-Supplementary_table_2_Genes_used_for_consensus_clustering

Genes (126): RICTOR, NUDC, CUL3, KATNB1, ARID2, CDK2, SPDYE1, RRP1, HIRA, EIF4G1, ZRSR2, SRSF10, BPTF, UBE2H, METAP2, FNTB, GRWD1, MED8, MDM4, NIPBL, SUZ12, NCAPH2, YPEL5, WDR26, DENR, FKBP4, SMC6, NOL12, RPL28, TMEM183A, TFRC, AK6, EXOSC1, WAPL, UBE2D3, CDAN1, CSNK2B, VPS18, USP7, NAE1, PFN1, ADSL, DNM1L, MAD2L1BP, BARD1, COASY, RPL10, BRD4, EEF1B2, COX7B, DDX42, NOL8, NUP153, TBX3, NOL7, ELP1, ELP6, PPP2R1A, VDAC1, MRGBP, PIP5K1A, MRPL35, STAG2, HMGA1, AR, EP300, KMT2D, EIF3H, TAF1B, TAF10, HTATSF1, CDK4, SLBP, UROD, RPL22L1, ARF4, RPL36AL, HSD17B12, TFB2M, CCND1, HOXB13, VPS54, MLST8, TLK2, BCLAF1, PRPF39, TOP1, NCAPD3, IRS2, RBMXL1, MDM2, KDM2A, MFN2, DCLRE1B, EXOC3, TAF7, MED24, TPI1, TAF2, EIF3M, CCAR1, DHX36, YY1, GPX4, SMG6, NOL11, PDAP1, SGF29, YWHAE, IARS2, SDHC, FOXA1, MSTO1, GRHL2, UBAP2L, TYMS, MCL1, HSPA8, RAB10, DNAJA3, HNF1B, EEF2KMT, NOC2L, NOP9, RPL22, DHPS
Column: 12885_2025_15357_MOESM1_ESM.xlsx-Supplementary_table3-Supplementary_table_3_Fumzz_results

Paper: PMC12822270
